Paper: PMC5061422
Source: Rummagene, which extracts columns of genes from supplementary tables. Genes are given as human symbols even where the study used another organism, and not in the table's order.

Column: pone.0164407.s018.docx-0-SYMBOL
Caption: T3 regulated genes in addition to HR and KLF9 (S2C Fig; genes listed in **S4**)  Microarray analysis of gene regulation in adipocytes after T3 treatment.Microarray data are deposited in the Gene Expression Omnibus; accession number GSE75433.(DOCX)  Click here for additional data file
Genes (58): DUSP2, CLGN, RUNX1T1, INSR, SYT16, BTBD3, SYCE1, CFAP57, GNAT1, UBN1, MDK, SPMIP5, CT47B1, SENP3, RMP64, BLTP1, UBE2E3, GJB1, CYP2C9, CNTLN, FMNL1, VNN2, ING1, ABCB8, CYSLTR2, KLF3, SUFU, FRA10AC1, TNFRSF1B, SLC26A6, ZSWIM4, H2AC6, WDR88, MAPK8IP2, TRAF5, EIF4E1B, ANKLE2, CMTM3, LSR, ENHO, RFX5, OIP5, ANAPC11, SLC43A1, RGPD2, ELANE, TRIM63, ONECUT2, E2F1, IRX6, TNFAIP8, CRYM, SLC25A24, TAOK2, PCBP4, S100A14, FBXL19, DCAF11

Column: pone.0164407.s019.docx-0-SYMBOL
Caption: regulated genes in addition to HR and KLF9 (S2C Fig; genes listed in S4, **S5**)  Microarray analysis of gene regulation in chondrocytes after T3 treatment.Microarray data are deposited in the Gene Expression Omnibus; accession number GSE75433.(DOCX)  Click here for additional data file
Genes (34): IGF1, RCAN1, RASD1, SYTL2, PDE7B, FSTL3, FILIP1L, LMOD1, GABARAPL2, CNN1, DBP, DCXR, C1QTNF1, MYH11, PIM1, MOB3B, KRT7, HEG1, ELANE, PRODH, ST6GALNAC5, CMTM8, NKD2, ZNF90, PKD1L2, PDCL3, ISM1, NID2, CLIC3, HSD17B6, MAN1C1, MRGPRF, DACT1, MAP3K8

Column: pone.0164407.s016.docx-0-Transcription_Factors_TF
Caption: The latter group encompassed 51 transcription-related factors, including nuclear receptor (NR) COUP-TF1 (Fig 1F, **S2 Table**)  Transcription Factors and associated partners were identified among the significantly affected genes through comparison to AnimalTFDB 2.0.(DOCX)  Click here for additional data file
Genes (32): NFIL3, JUN, EBF1, FOS, FOXS1, MKX, PITX1, HIC1, FOXM1, FOXO1, MXD3, FUBP1, SOX13, CEBPD, NR2F1, TWIST1, GATAD2A, PRRX2, ZNF281, STAT5A, CERS6, GLI2, MXD4, ZBTB16, OSR2, E2F2, E2F7, KLF9, TSC22D3, KLF15, PKNOX2, EPAS1

Column: pone.0164407.s016.docx-0-Transcription_Cofactors_TCoF
Genes (19): SUV39H1, AEBP1, BCL3, CREG1, CCNA2, BLM, EZH2, TBL1X, PTTG1, PPARGC1A, GMNN, CBX5, PIR, CHAF1B, BTG1, CENPF, WWC1, DNMT1, TLE2

Column: pone.0164407.s020.docx-0-SYMBOL
Caption: in addition to HR and KLF9 (S2C Fig; genes listed in S4, S5 and **S6**)  Microarray analysis of gene regulation in osteocytes after T3 treatment.Microarray data are deposited in the Gene Expression Omnibus; accession number GSE75433.(DOCX)  Click here for additional data file
Genes (132): A2M, ST3GAL5, MXRA5, PKD2, DNAJB4, CD302, ISM1, SORBS1, HERC4, CAST, C1orf87, PKD1L2, CHN2, ADAM10, RASSF4, RHOJ, VPS26A, NRCAM, ANGPTL2, LDB2, EXOSC10, ZBTB20, CPA4, DNASE1L3, CH25H, ALOX5AP, GREM1, IGF1, APOE, FUT8, CACHD1, AARD, FZD6, ZFP36L1, LBP, RNF150, UBA6, CCL7, MOB3B, FSTL3, TMEM263, CLIC3, RRM2B, ADA, TXNL1, STARD5, MAFB, ATF4, SSTR1, POSTN, VPS50, NDUFAF4, DKK1, PLK2, TSC22D1, PPARGC1A, CILP, MBNL2, UGP2, TP53I11, COL10A1, RASD1, PPM1K, FGF7, PDE7B, TFPI2, CDKN1C, ADAMTS1, MAP3K8, SSH2, LIFR, FLYWCH2, FN1, CT47B1, TIGD2, COL15A1, MYADM, NPTX1, CMTM8, FBXO38, CRABP2, AKIP1, HHIP, CPB1, PDE4B, FAM43B, RAPH1, MYPN, SNX25, MZT1, C1QTNF1, TNFSF10, ALDH1A3, DBP, MYH11, APCDD1, HECA, HMGCS1, B3GALT2, RHOBTB1, C5orf46, ELANE, FAM167A, HNRNPH2, PTX3, TELO2, ACAN, STEAP4, GNA13, PLA2G5, HSPA2, ZSWIM4, SPOCD1, HSPA13, MUC6, ILK, PTPRO, C17orf58, DACT1, LAMA4, PPP1R14A, PTPN22, SLC40A1, FSIP1, SLC39A8, MAN1C1, PIM1, ZNF436, ATP2B1, PERP, ID2, SEMA3C
